Paper: PMC6205079
Source: Rummagene, which extracts columns of genes from supplementary tables. Genes are given as human symbols even where the study used another organism, and not in the table's order.

Column: main.nxml--Gene_symbol
Caption: 2017 (Figure 2). In total 33 genes are associated with more than 20 ADs (**Table 2**)  Genes associated with >20 autoimmune diseases in GAADTNFIL6CD4IL10IL2HLA-DRB1IL17AIFNGFOXP3IL4CXCL10IL1BNELFCDCTLA4CD8AVEGFATLR4TGFB1IL18IL23ACXCL8CRPCCL2MTHFRMIFINSHLA-DQB1HLA-BC4AIL33IL22IL2RAICAM1CD40LG
Genes (34): C4A CCL2 CD4 CD40LG CD8A CRP CTLA4 CXCL10 CXCL8 FOXP3 HLA-B HLA-DQB1 HLA-DRB1 ICAM1 IFNG IL10 IL17A IL18 IL1B IL2 IL22 IL23A IL2RA IL33 IL4 IL6 INS MIF MTHFR NELFCD TGFB1 TLR4 TNF VEGFA
